Paper: PMC4544034 (part 2 of 4)
Gene lists read by software from the paper's tables and supplementary files (Rummagene). Names were converted to human gene symbols, whatever the organism studied; row order is not kept.

Column: srep13413-s1.xls-Table_S2-Unnamed_5
Caption: Supplementary Tables S1-S5
Genes (1073): DCPS HSPA5 TRIM40 TBX2 C1orf162 LRR1 FOXF1 HOXA13 OXA1L HDAC9 CDCA7L LAMB4 PNO1 COPS2 GPR63 CLN8 SAC3D1 C21orf91 DCSTAMP GALP MEP1B HELZ2 CRCT1 AVP EXOC1 GNAO1 MPP2 LRATD1 DDHD2 GCNT4 IGSF9 CMTR1 SPRN IL21 HNRNPD ALDH1L1 NFYB PDCL3 KDM2B DLST DNAJB5 CDK17 CRHR1 ZBED8L DNAAF11 IL17C ETFRF1 SYNGR1 LCE4A SIK1 DUS3L GIGYF1 GDAP2 TNFRSF14 CTDP1 SMC4 CD200 DGKE NIPAL1 RAD54B DPPA3 BEND5 CCDC66 FSD1L TWF1 C3 TLR5 HSCB DDAH1 THUMPD2 UBE2B QRICH2 NOP58 C10orf88 FTMT GDPD2 CDK5RAP3 EFTUD2 IRX3 FIZ1 PRR15L GTPBP4 KRT6B DDN MGST3 SLC35C1 SCRN2 SLC4A9 TEX26 MYO10 CSNK2A2 COQ3 OAZ2 CA14 ILF2 SLC7A11 PIWIL3 MICALL2 LHFPL6 HIPK1 DMAC1 AKAP6 CCT5 SAP30BP MPDU1 SHOC1 CPPED1 TMEM37 CSF1R CD55 ADGRF1 SAE1 ATP4A STARD8 NUCB2 LGALS7 CIMIP2C RNF182 GARIN2 CHID1 C22orf42 FAM107A CYB5R4 APOC3 CKS2 PPP1R1B EXOSC5 KLF16 TRAPPC13 KCNK1 CLIP2 DGCR8 CLCN3 DAAM1 WASF1 SMCO2 CADM2 DIAPH3 SVBP DCTD TEX9 PPM1M DNAJC30 NUTM2D RBM12 ARMC10 OR4K1 IL31RA PLAGL2 LOXL3 DEK PARVB PTGIR FGF11 CTAGE9 LCE1E LHX8 FASTKD5 DMRTA2 GABRA2 WNT6 RAPGEF4 CETN2 SNAI3 CEP76 PCP4 KLF4 DCLK2 IDH3A CRIP3 NAIF1 IFI44L GTF2A1 MRPS10 OGFOD2 CHRNG CD47 LEPROTL1 CCDC88A SAA2 PTCHD3 INHA HORMAD1 MAMDC2 LRP11 ENTHD1 LAMTOR4 RORC DCAF12L1 CENPH DCUN1D1 EN1 GSK3A CTSH CAB39L RGS9BP GIMAP1 HACL2 SPIB SLC37A1 RIPOR3 LDAH PTDSS1 ELF2 EIF4E2 GJC3 FPR2 EIF2B1 KIF16B PSMB1 PLVAP WNT5A CHRFAM7A CABIN1 MRPL58 CAT SNAP29 CCDC160 ZG16B NDOR1 STMP1 CLDN11 ENTREP1 EIF3E HOXA10 CTSA IL22RA1 FMOD SLX1B ECT2 FAU DPF2 PLEKHA2 HMGN2 CLUL1 CLEC3B CCP110 NFKBID OR10G8 CHST5 KCTD12 COL4A6 ZC2HC1A PTPN23 NKIRAS2 CHST9 CSNK1A1L TBC1D8 DAXX COX11 PAK4 FCGR3B IGFL2 OLFML1 HMCN1 PGM1 DHX38 HBQ1 DCHS1 NALF2 PPP1R15B DENND2D TSPAN15 COPS5 FABP1 SPINK13 CKLF HELB LY6G5C EXOSC3 CD9 EN2 MDH2 ALDH5A1 CRYGD HMGXB3 RASSF1 DET1 ITIH6 CHST1 ANXA10 TM7SF2 MOSPD3 IFT20 PTPN18 PROM2 MEGF10 IL17RE AP3M2 PIP5K1C FBLN7 IPO9 SAMD9L KNL1 CTU2 TOLLIP CLIC2 KRT72 H2AZ1 GABRA6 E2F4 SLC52A2 GGTA1 LY6G6F SERINC5 MTF1 COL9A2 FGD5 GPD1L EXOC2 AQP7 HRNR GSTA5 ALDH6A1 CD34 PPP2R3A MAP4K2 PRR23C KLF12 CLEC4G C2CD3 DSC2 IHO1 CTU1 CUEDC1 SSR1 FCSK LENG1 SH3GL3 CIRBP CACNA2D2 L3MBTL4 FZD7 KHDC1 PPM1G CTTNBP2 RPGRIP1 IGIP ACSM2B YWHAH KLHL26 EHF DCAF16 C2orf42 CKAP4 GPR149 TWF2 HAS1 GNRH2 CREB3L2 TIGD2 POLE4 PEX26 PIP4K2A CTCF ERCC8 CIITA HPS6 CFAP91 CCL19 RAB8A CD74 CALCOCO2 CAPS2 CFAP276 FHOD3 TRIM9 JAZF1 NLRP1 CD3G COL5A1 MTMR6 CTAG1B LAMB2 ORMDL3 ERCC5 MYL12A HSF1 PWWP2A ADH1C MLNR PDE12 KAZN HECA C5orf24 PITPNM2 SPAG9 SLC6A4 FBXL7 PFKFB3 SLC5A9 PAXBP1 INTS14 MRGPRX1 LYAR PELP1 MAB21L2 ARFGEF3 CCDC30 DEAF1 METTL25B EEF2 RPL12 NID2 AQP5 KIF12 KIAA0825 ELMO3 CCNT2 CD53 TNFRSF10B FN3KRP C9orf85 HECTD1 RPL27 RNPEP DQX1 TMPRSS5 RASSF8 DAZAP1 FAM167B NUDT8 DBR1 LRRC75A OPHN1 C4BPB EPOR MAPK9 OLAH KLHDC9 KPNA6 GRIA1 LITAF PCDHGA6 WDR5B DDX46 KLK11 MOCOS NOL6 ATOSB CSNK1G3 RAB12 PLCH2 NLRP13 GRK6 FAM120AOS CSDE1 TRIM24 CXCR4 PEX11A GSDMA SLC25A51 ADGRG7 CYB5R2 IRF2 BIN2 COX4I2 IFT88 RESF1 PABPC1L2A GRK5 EFEMP2 CDKN2C FBXO44 LUZP1 PPP1R3D KIAA0232 EMILIN2 ELOF1 HNRNPA3 ZNF764 TFAP2B IK MYH15 DAO MAP3K20 DUSP23 SERTAD1 SOX11 FAM193B PNKD RDX GFPT1 KLHDC1 MYNN NUDT22 ST13 HYAL1 GAD1 GPCPD1 RCN1 URI1 COPE C6orf52 PCDH8 C17orf75 CNOT6L GADD45G ASB13 EFHD2 TUBB ADGRL2 CEP120 FAM149B1 MRPS30 NKD1 COL6A6 OGFR CFAP410 GGT6 LLGL2 DKK2 PDX1 HMGB2 ITSN2 STEEP1 CALY RNF220 HS3ST2 CIAPIN1 CYRIA MYOM3 HAUS1 TRIR TMX4 DOCK7 FUT1 CLEC18B TRIM38 FBXO33 RPP25L FZD10 IDH2 MAPT RNF8 WDR88 ESRP1 PRKAR1A IGF2BP3 CCDC163 IL17RC PSG4 FBXL8 CSH1 TPT1 TMEM183A MYCN FBXO15 CHCHD4 PRXL2C MTMR11 EIF2B5 MYG1 CASD1 DHX35 FLYWCH1 HOOK3 ITGB1BP2 AWAT2 CCDC122 LRRC61 TRAF5 ETS1 CCNB1 GAPDH BRD4 BICDL1 L3MBTL3 DVL3 PTGER4 FAHD2A SLC9A7 MSRB2 FOLR2 CARNS1 IL26 PLEKHG2 MPV17L2 NFATC3 GRIN1 CPD TONSL ABITRAM EIF4A2 ZBED11 TFEB ITGA11 TLR1 OTOA PIM1 VPS50 RPL18A SLC16A3 ACY3 OR2T4 IP6K2 GET4 DEXI INSM2 CCDC8 DHCR7 DEFB131A SEMA4F GOLPH3L PRR14L RFX5 CHCHD1 ATP5F1C GLOD4 GPRASP2 FERMT2 SEC61A1 SH2D7 LHFPL2 TPM4 IBTK EYA1 NCKIPSD RCC1 FAM222A OVOL2 ITGA3 ANGPTL2 PZP KCNK9 HOXB2 LIN7C LTAP1 KIF1A LHFPL1 ECM1 KANK3 ZIM3 OR56A3 OR5M11 HNRNPA1 ICA1L MAML2 RAB4B PSPC1 SLC25A1 CAV2 PIK3IP1 WFDC2 MIF CNDP2 CDNF GOLGA2 NMD3 FAM53C CDK5 KIF18A MZT2A KBTBD2 ESYT2 TLN2 JHY ADGRE2 DGKQ C1QL3 INHBB IARS1 COPG2 RUVBL2 YBX2 CFAP20DC MYH14 NUDT5 GPS2 SLAIN2 MRPL45 DRG2 INCA1 SLC2A3 CMTM8 DOP1B TBC1D32 TRAF3 STRIP1 CDKN1B S100A7 EML2 LRRC42 HTATIP2 TOR1A FAM219A FAM3C IGFBP2 GNG12 DMBX1 ZC3HAV1 SNX11 SHISA6 LDAF1 ENHO METAP1 FAM114A1 ATP2A1 DYNC2LI1 ZDHHC3 PACSIN2 CD247 MTOR BMI1 PHB2 CLK3 ZSWIM5 FAM149A PEBP4 FICD MEPE SOX7 COX6C GLRX5 KCND1 TNFRSF10C IMPA1 COL4A5 GTPBP8 APOB MAT2A SIX2 CLEC12A CLGN DHRS13 GNPNAT1 CDC20 SV2A NT5DC2 TP53I11 ZBED8 JAGN1 PLA2G4F DAZ1 CDIPT PTPRN GNL1 MFSD12 NME6 SMAP1 STRC BAZ2B KIF21A CITED2 TMEM151A LRRC37A PRPS1L1 FLRT1 HEPACAM2 ENPP1 CBX3 WASHC2C ZFP30 BAZ1B EP400 POLR1D PAGR1 CEP43 SYDE1 POLR2E ZC3H10 NSD2 MAGI3 CA12 ERC1 ATOSA PTRHD1 GPS1 FHIP2A PM20D2 FH PTPRK BACH2 CLDN15 TBCB CCDC12 JAM3 HEBP2 FILIP1L TMEM131 KCTD15 CDK2AP1 IL15 CLRN3 DDX21 TTL DENND6B PCBD2 DNAL4 NAA50 PRRT2 TAPBPL IPO13 DLL3 LEPR EXOSC9 MAGEF1 EBNA1BP2 CERKL STARD4 ZFP1 FBXL17 HAUS5 GIT1 SOCS3 LPGAT1 TMEM121B PAG1 HLA-F ERICH6 SPSB1 MS4A5 CWC15 HOXA9 ECEL1 NSUN7 CSNK1G1 KLK6 RALGPS2 CTSS HTATSF1 MILR1 DYNC1LI1 KRTAP5-9 PSMD7 CUEDC2 CLPSL1 YPEL2 DBN1 ARHGAP21 CRNKL1 DYNC1H1 HBEGF ZSWIM6 SPP1 NOS3 PCYT1A SLC43A2 SHANK2 MSL3 DDX54 SLC38A7 PLEKHM2 JUNB CREB3L4 ISG20L2 QPCT MEGF6 ENTREP3 COX5A PPIAL4G FTSJ3 ITGA5 IER3IP1 SEMA4D CDC45 SNX16 FUBP3 MRPL12 EDNRB CACNA1H NFKBIZ ETV6 PDLIM1 SPINK4 H1-5 RAP2B FAM227B PHACTR1 CEACAM5 ACOX2 KCMF1 H3-3A LPCAT4 FGFBP2 JRK STON1 SMARCD3 ETV5 SPIRE1 COMMD4 FHL1 CGNL1 LANCL1 CCNI PLOD1 FGD4 ZNF18 TRABD2A NPRL3 MACF1 ZCCHC9 GUCA1C TRIM3 AKR1D1 C10orf95 HDDC3 SHC1 FKBP14 KRT75 C1QA H4C11 MMGT1 PRR23A RETREG2 CRYGN TAP1 GPM6A CPXCR1 IFNAR1 NAB2 MXRA5 MIER1 DSG3 GSTM4 ESS2 MED6 FOXR2 NIBAN1 NKAIN1 MT3 DNM1 EEIG1 TRH RNASE6 GNA13 CPO JAML KRT19 MGST2 ZNF770 FRYL TCF7 ITGB8 RRBP1 CCDC22 ESR1 TAC3 GGCT NKX2-6 ENG FAM184B TRPA1 HPSE2 PABIR3 GRIPAP1 SIGLEC6 SLC52A1 TNRC18 S1PR3 PSAP CSMD3 CTRB1 EPB41L3 ARFGEF1 COQ10A CHCHD10 DLG2 ATF7IP EIF5B GOLGA8A PTGFRN CETN3 TRIM21 CABYR CNBD2 CDKN2B RAVER2 DGKH CLTB SLC33A2 PHLDA3 CAMSAP1 CPNE8 CLSTN2 SCGB1D1 DNAI7 MEF2D DCTN3 PPP1R35 FDXR TMEM186 PLP1 PRKCG NDUFB2 NTN1 LGMN HORMAD2 FBLN5 GCSAM SRD5A3 C11orf58 COL26A1 COG6 CLDN19 MBTD1 WHRN DBF4B CFAP54 RNF7 THBD FBXO28 PRRX2 POU6F2 TMEM94 GPR153 PAK2 OPCML ELAC2 WTAP RNF135 BEX1 MOSPD2 SOSTDC1 GPR160 CCNL2 CYB5D1 TEX19 MOB4 PTPN13 TFF1 CAPN10 ITPR3 SLC44A1 PHKA2 TSLIG3B RELL1 ACTRT3 TMEM150C CD27 SPON1 EMCN CCDC32 CD226 CDCP1 LSM10 DDHD1 DEFB134 TCEAL4 CLDN23 IKZF3 PRKD1 GOLM2 DENND1C MRPS12 FANCB CXCR2 MROH6 HSPA1B FBLN2 TOM1L2 IL17RA SH2D6 CLCA4 CDH2 L3HYPDH HK1 COPS6 DRC4 ZNF823 TM9SF4 PALM2AKAP2 DDX47 GPR119 COIL CYB5D2 EXOSC7 GZMH SREBF2 POLR3H BRMS1L TMEM63C PNPLA8

Column: srep13413-s1.xls-Table_S2-Unnamed_6
Caption: Supplementary Tables S1-S5
Genes (978): RNF157 CMC4 UCHL3 DIDO1 CLEC18A AKR7A3 ENTPD5 CERS6 NIPSNAP2 CCPG1 MBD2 PHEX TMEM217 RORB COMMD5 CAVIN3 DZIP1 NR2E3 CD19 SPG7 STX1A CCDC25 RBBP7 SLC39A1 PRIMA1 CYP2S1 PLAAT1 CLMN PAFAH1B1 MED21 GTF2I GREM2 ITGA2B SLC25A22 DNAJC11 SLC38A10 FAM53B GPI P4HA3 GBA2 TYW1 IGFL3 ME3 CNP PATE2 GAGE8 SERINC2 DNAAF19 MDP1 WLS SEMA6B DHX33 ERCC1 LGTN TNFSF13 IKBKE DTNA PLEKHA7 SPR GOLGA7 USP25 TAFA1 OVGP1 MAD1L1 DMRTB1 PLPP2 INTS11 NLGN4Y ZCCHC2 H1-3 FBXO45 TENT5D MYO15B PITPNB IKBKG CHCHD2 CENPC MICAL2 MCM2 TTI2 KLK7 SP100 PRLHR TMEM204 GINS3 EEA1 KLF5 APOM DDX20 ICA1 GTF2H5 SECISBP2L IRAK4 MRPS21 FBXO8 ESRP2 DKK4 PSPN NUP58 RALY DIRAS2 DEDD KIFBP PCDHGA10 NTMT1 CSTF3 GJA4 KDM5B CLEC4A STIP1 GRM5 TUBB2B RPL39L KIF4B ALDH7A1 TXNDC9 STK39 OSR2 GRTP1 KIFC3 PPP2CB GATD3 CUL1 STX19 CHTF8 PIGW ERCC4 DDIT3 ASPNAT DIRAS1 PABPC5 YBX1 OSCP1 LGI1 TBC1D16 GALNT8 CCDC171 BRD3OS LCE1A TUT7 NAA20 GOLGA7B SLC60A2 C8A PSG6 WASHC3 EPAS1 TSC22D4 H2BC12 AGMAT PLD1 SCAMP2 DENND5B LMBR1L KCNIP4 TNFRSF11A CHRNB2 CNNM2 PITPNM1 TEK RSAD2 KPRP PTPRM DSP TLR6 FCGR2C GIN1 GSC CFAP161 PCDHB13 ERO1B EDA2R ZDHHC24 PRB2 SLC8A2 SMAD6 CLNK BOK SLC12A9 APOA5 ZFYVE26 CTRB2 GOLGA3 RIC8A FBN1 PLSCR3 CAMP LRRC41 TKTL1 CLYBL KIAA0513 LRIF1 SLC16A2 ZFP37 INSL5 SPIRE2 DCP1A CRNN CA3 PSMC1 SLC14A2 FFAR2 GTF3C5 WNK3 CYBC1 NT5C2 CHCHD5 ENOPH1 CENPQ LCE1F P4HB JAK2 ENO2 C18orf32 CNTNAP2 NCR3LG1 RAVER1 WWTR1 NXF2B TRIB1 MMP3 ITCH COL23A1 RASGEF1C H2BW1 CLMP FOXP1 KDM4C HSDL1 EEF2KMT LMO4 TAB1 WDR55 SYNE1 KCNAB3 TSPAN3 CD86 MGAT5 INSIG1 EXTL3 LTO1 MST1R WDR12 PITX2 CHRNA4 NOP53 EYA4 FDX1 PPARD TERT DNAJC6 LASP1 FAAH GRAMD2B CDK4 NUMB PGP NAGA TRAPPC3 GGT7 CAPZA3 FAM174A CSRP1 SNX9 PACS2 TACR3 NRG2 LYZL1 PLXDC1 PANK4 DEGS1 CEP83 CDPF1 COMMD8 RHOC SLC1A7 KLK14 HLX RBMXL1 PIMREG TDRP ZDHHC21 EIF4G2 RUBCN MIOS BBOX1 MAGED4B TNS3 FAM120B LZIC CCDC14 CCK RB1 P2RY11 TCEAL5 PKN1 LTV1 PADI3 SRXN1 CERS2 IGSF10 ERG PTK7 GAS2L1 SMPD1 APOC4 FLRT3 CCDC158 FAS CNR1 ISCA1 NOP14 CSGALNACT2 SIRAL2 GCNT1 DDIT4L CD40LG RASGRP3 INVS GEMIN7 SLC25A53 DCAF4 SPANXA2 EP300 CNOT3 SACK1B CCDC120 COX17 ATP10D NIBAN3 KDM5C ABHD17A ENOSF1 COA1 GM2A IFRD1 FXR1 ATXN3L RNF13 FAM168B TWSG1 SLC25A25 LZTR1 JMJD8 SCHIP1 RSKR SLC6A6 TNS4 DXO CDK5R2 RNF185 RALYL FRMD4A DCP2 DLL1 BBS2 INTS6 CXCL17 BANF2 FOXD1 IPO4 ITGB5 OLFML3 AMPD1 COLEC12 ADH4 IGSF9B CDC50B MIER3 DNTT ELAPOR1 MT1A EIF3M GBP4 CREB5 EXOC7 PCDHGB2 RPL14 FOXO1 BPHL NUDT15 TYW5 LOXHD1 IL13 NELFB ZC2HC1C DPYSL4 COPB1 KCTD8 MYT1L GABRA3 BIRC6 MTIF3 METTL1 C9orf43 GMPS SH3TC1 GOT1 INKA1 KIAA2013 PEX5 HYOU1 RERE GCSH CDX4 DIMT1 MAN1A1 SCTR FIBCD1 FANCF APOH FGFR1 EIF3I NCKAP5L EEF1A1 GSPT2 EPC1 CIAO3 TRAPPC1 SAP30 IFI35 RBM7 CLPP SEL1L KRAS PPP6R2 MARCKS KLHL36 FAM124B CISD1 CDC40 CNTN6 UTP11 FMN2 SLC2A1 PIGA SHROOM3 CIRSR GMPPB DDX41 MRPS18A DNAJC18 CDK7 DDX42 TENT5C KLHL1 C9orf78 MXRA8 GAB2 KCNA6 PIP SLC35E4 C1QC DMRT1 KRTCAP2 KDM4B GALR1 TENT4B MAPKAP1 MTFR1L GPC5 CNOT1 USF3 ZGRF1 KRT6C CDCA2 ARL11 FGD1 RAB8B HIBADH EML3 KREMEN2 FBXL20 NR3C2 LSM3 SLF2 CSRNP3 RUFY4 SAMM50 CDC25C TMEM242 IDE NDUFAF6 HNRNPH2 PABPC1L2B MFAP4 LIMK1 PRR23B GCAT DCK UBAP1 LILRB5 FAH RAN RXRG MOCS2 FGF1 IRX5 STK38 MLF2 PPP1R3B DPP10 DCDC2 PSMB5 PAPSS2 SRP19 IPO7 XPOT SLC35A3 OR10G9 RNF10 ZNRF4 KCNE1 PSMA7 INTS9 CPE MTFP1 PGAM4 ANGPTL3 NBL1 CHCHD6 HS3ST5 XTBD1 IL2RA IL22RA2 PGRMC2 LONP2 GNB1L SRSF4 HYCC1 CD3D ISY1 PCED1B RASSF10 CEACAM4 PRKCA OTUD4 LSM7 KAT5 CSPP1 IVL COXFA4L3 PHLDA2 ECSCR CUBN DENND11 COPS7A MAEA SRF MAP2K2 CCDC121 GFUS DCAKD HFE CIMIP1 RNF19B FBRS KIF17 PPIL1 PLEKHA6 PRR35 GSS FARP1 PMPCA HAPLN4 INPP5E CD5 RAB5B GPLD1 ARHGEF6 CRTC1 NDP CTRL COX7B CDK2AP2 SAMD14 GGNBP2 OR4P4 RBM8A MAGT1 MEI1 ZNF648 TIPARP PDCD6 CCDC61 EMX2 GPIHBP1 PLXNB2 GTF3C2 PTCD3 BEX2 CDC6 MAP4 CCDC28B LGALS12 GSK3B PRR5-ARHGAP8 SCARF2 TMEM229B CYB561D2 CLDN18 UBD VWA8 ZNF541 FOXN3 HNRNPM ILDR1 POLE3 GPR68 ZNF600 EZH1 MIA KIAA1755 PRCC GBX2 AQP11 PKNOX2 LIFR FAM117A TESMIN SELENON MAP7D2 FAR1 SGPP2 DAAM2 DMWD GALNTL5 DHX15 FXYD3 KCNJ3 ACSM6 INMT CYTIP CNTRL DAZ2 F2RL2 RPL19 MAPK8IP3 MAP9 LMNB2 CRIM1 NOS1 EYA2 GPRIN3 ZNF442 NGB TMEM11 DAB1 MTHFD2 GOLGA8B HSPA6 EFNA4 GMIP MCOLN2 HECTD2 GMCL2 GOLGB1 PF4 DTWD1 MICALL1 MUC16 SLC6A20 TAS2R9 DNLZ CLDN7 FBLN1 CHRM1 PPCS CSRP2 CCR9 DDX56 RMND5B RILPL2 GARIN3 PFKFB1 GPR146 DAPP1 MMADHC FER1L5 PDLIM5 POLD1 HOXD12 FOXA1 NFE2L1 KMT5A NAPRT IRAG2 MSX2 CFLAR CHRNA7 EBF1 POLRMT UPK1B IFT56 FAM193A C11orf16 RIMOC1 SHROOM1 HTT SULT1C4 PTGES2 IL17RD PRELID1 KCNV1 HMG20A BDP1 NUP214 GABRP PDZD2 LONRF1 MAN2B2 CACNB2 SLC29A3 CSF2RB MLH1 PALM3 CLK1 ERP29 LGI2 HBS1L EAPP CCT6A EIF3H TCEAL6 MISP TSSK6 MTHFR KRTAP11-1 PLS3 PWP1 RFTN1 PRAMEF12 MZT2B ATP2B2 HMGN4 GSN GTF2B NUPR1 ZNF786 CALB1 FUT3 STK38L HSBP1L1 KIRREL1 HOXA11 TSPAN18 FRY GTF2F1 DDX39A COL5A2 KCTD10 UBQLN3 CDK3 FOXF2 TAP2 MED22 MCM6 ZDHHC14 PAPSS1 GANAB BRAF VSTM1 MYEOV MCRIP1 TTC39B NUP188 SLFN11 PRKCZ COMMD9 KPTN EMP1 FCHO1 IFI44 DDX50 C3orf62 FPR3 CYP2R1 PWWP2B CCHCR1 HCAR2 CHADL KCTD19 SP7 CRYZ CLN5 GATAD2B HOXB3 CEP68 C19orf47 COX5B DIS3L FEZF1 LRRTM2 GINS1 FBXO9 HOXB1 MLIP CKAP2 PCDHB2 SH3TC2 XPNPEP1 DNAJC28 DHRS9 SAMD13 ANKRD53 TFPI TMOD3 DPM1 TIGD4 FBXW10B FSTL3 SHISA9 NEK7 KCTD18 IQGAP1 ZSCAN16 PIEZO1 CTAG2 KIF5C KANK2 ZNF133 HOXC4 GLE1 ZZEF1 CLEC4M MAP2 SND1 ENDOD1 TMEM33 NGLY1 FADS6 DGKG GZF1 PKIG CX3CR1 SRPK1 PRKAA2 KLC2 DENND10 HSPBAP1 GPR18 NODAL SEMA3B OGFOD1 FAM20A CTPS2 DCLRE1C MRPS27 RMI1 MYH7B THEMIS2 RASGRP1 LSR SLC1A4 CIC TNFRSF6B SGF29 CSNK2A1 DCAF10 CTTN CDX1 ZKSCAN4 FBXO24 MAFK RNF41 ELFN1 SLC38A6 NAP1L5 ATPSCKMT SYT11 GOSR2 ABHD17B MTIF2 C9orf72 CSRNP2 IDO1 RPTOR MMS22L GLT8D2 GPR107 NPAS3 SLC26A5 POTEM DCTN6 TOR3A CPLANE1 FNIP2 TOR2A LSM5 SH3GLB2 DGKI CYP2F1 IFT122 CRB1 MAP7 PTRH2 ISCU EEF1AKMT3 GALE MIA3 GLG1 LYPD5 SSR3 ZNF132 ARMC1 HMGCS1 NRIP3 FAM162B GAN RFX2 ZFP36 DHRS7B LIMK2 TMEM252 TRAP1 NECAP2 SLC4A2 ARHGAP27 VNN1 H4C16 NF2 THOC5 LRRC31 GPM6B GPR62 CPEB1 MUC4 CEP290 FIGNL1 HBE1 PRKCD RHOG SPPL2A CFAP210 CEPT1 HS1BP3 MAF1 IFI27L2 GRPEL1 MSMP TMCO6 HSFX2 KIFAP3 COPZ2 INPP5A CMC1 LYST ANKRD40 MAD2L2 EPM2A KDELR3 NCEH1 FAM110C CDCA3 KCNK15 MBNL1 KRT24 IQCB1 FOXC2 FRAT2 SPRR2F FANCM LRFN3 GPC3 KASH5 FBXO11 DIPK2B NKX2-5 METTL8 FAM32A SYK ZNF267 FABP6 MMP17 PSMD11 FBXO16 MTMR2 ITLN2

Column: srep13413-s1.xls-Table_S2-Unnamed_7
Caption: Supplementary Tables S1-S5
Genes (877): EPHA3 CD6 ROR2 FOLR1 ZBTB12 TM4SF1 MGAT4B CSDC2 CSGALNACT1 CSNK2B EIF3K HSD17B2 FARS2 RRAS FAR2 SELENOS PPBP PARP16 GCC1 RGS14 PLA2G12A CYP17A1 NOTCH1 TIMELESS TMPRSS3 MPEG1 FAM81A NTHL1 PHACTR2 MINDY1 RAMP3 CCDC13 HOXD4 PLA2G3 S100A4 DNAJC24 PRSS8 CEP104 PEBP1 ZNF202 NRSN2 VAMP8 PTP4A1 TXNDC16 PIERCE1 DRC10 CALML3 NKX2-3 DNMT3L VCF1 PRAMEF13 P4HA2 SSTR4 CHRDL2 LTBR ELMOD1 INTS12 SSH2 TACR2 NHSL3 DENND2C CEP78 GOT2 PRY2 LCE1B BCO2 RETREG1 TIMM44 KLHDC3 ERCC6 CERS5 MLF1 GLDN ZNF19 NCAPG2 CXCL13 MACC1 CYSTM1 SCAND3 UNC5A MTLN MAP2K4 FASTKD4 SPTAN1 ORMDL1 CPNE4 PPP1R3F SNX7 KTI12 N4BP1 TSPAN7 HBZ FCRL1 KCNAB1 UBAC1 CCL27 SIDT1 SPACA4 RNF26 EPC2 NBEA HIGD1B FKBP10 ELF1 HTR7 INAFM1 NBPF1 SDR42E1 PSME3 FIBP HDAC5 HHAT MRTFA TBCA DNTTIP1 PNLIPRP1 HFE KIAA1143 GRHL2 PSMB6 SRPRA TMCC3 C1QTNF12 BLTP3B LILRB4 BHLHA15 JMJD4 GREB1 CFAP36 GCOM1 FBF1 HSPA12B PCP4L1 MFN2 PATE3 PLAA RAP1GDS1 HDAC7 RNASE4 SLC31A1 FUNDC1 BOD1L1 NME4 GTF2H2C ITIH5 NISCH INSM1 EVC2 SEC31A CPEB4 CSF2 DUSP18 GTPBP1 KIF25 STAP2 CTXN2 MBOAT1 FOXG1 H1-4 RASAL1 DSN1 INPPL1 IRX1 MAK16 TOMM70 PRRT3 DHX29 EED DGKA H2AC17 ADGRL4 MRPL53 C7orf33 CHRNA2 GORASP2 TSLIG3C MID2 HAPLN2 L3MBTL2 TFF3 TMPRSS15 MLST8 HERC4 DOCK4 COLQ DCUN1D4 MCM5 SLC38A12 DSE CUL2 SPATA13 DZIP1L FAM3A FBXL4 GLP1R GTF2A2 HPS4 E4F1 TPSAB1 GK5 TRA2A PSD2 FHL5 NAPA DENND5A NR2F6 KCNH2 GALNT12 LIX1 OSTN FHIP1A TXNRD2 RPH3AL PDXDC1 MOB1A TMEM185A COQ8A MAML3 NPY1R SLC35B3 CST7 PLAGL1 COX6A1 CTBS OPN3 RTN4R SLC5A7 GTPBP3 ERBB4 TMED3 MAB21L1 LARGE2 KHDRBS2 CXXC1 GLUL SMPDL3B SLC25A5 LGALS9 LENG8 SACK1D OLFM1 MFAP1 ZNF275 HADHA SEC14L2 SMAD1 REXO4 ASPH NSL1 MEA1 MYO18A CELF3 SNX15 CNTNAP5 SLC71A2 RNASEH2B MPP3 CCDC196 GPR183 TMEM114 IQCC SPOCK2 FTH1 POLR2D C5orf52 FBXL18 PHF20L1 NUDT3 EMID1 BORCS8-MEF2B SPATA12 RADX PLAAT4 SGCB CLDN2 OR2A4 LAMA1 OGDH DMRTC2 HAT1 HSD17B7 CEBPA GLYR1 FAM110B ZHX1 ZC3H12C C5orf22 MUC17 GTF3C6 PRICKLE4 SGMS1 KRTAP3-1 ADGRG5 DTD1 CDC26 CARD9 KHNYN SH3PXD2B TLCD3B TGM6 MSH3 GRHL1 IGFBP6 H2BC18 NFE2L2 MYCL GNG7 CEP44 PHF23 PDE10A SCARB2 CTRC IDNK HIC1 MANEA MAGOHB ANKRD23 KCNIP1 FOXE3 UBE2A CWC22 TAF6L DOHH DUSP11 NFU1 DOLK SIAE HEATR1 SWT1 GPR141 CDC73 PJA2 SKIL PRMT2 STT3A KTN1 KLK9 RAB18 RASSF9 PTPRQ MLH3 CLK4 PCDHGB7 SEH1L HOXB4 NEGR1 KRT9 TICAM1 GLIPR1L2 SESN2 BEX4 GHDC NRP1 MKRN2 EFR3B FCF1 MUL1 ENAH CASP2 CSTA WIPI1 CD79A JADE1 NDEL1 KIF26A TLX1 PACRG LNPEP MMRN2 MRPL24 NACA CPSF1 MPRIP DRD4 LRRK1 HLTF CDT1 EFCAB6 MYO1H NPY5R FAM120C DRAM2 ELOC COG7 TMEM160 BCHE GFAP CDS2 DTX2 SAXO4 SHH PKM APOC2 PAQR6 FASTKD3 PIGN LIMD1 ZNF219 GBA1 TYMP GADD45GIP1 GJA1 COX4I1 SYVN1 AOC3 ZNF2 HDHD2 NOMO1 PARP4 GEMIN5 FABP3 EIF4B HECW2 EIF4G3 FAM229B PLRG1 SSH1 SLC25A16 SLC66A1 GIPC1 SAMD10 CRTAM KCNMA1 CSTF2T NDN PPIB NHP2 AOX1 TANC2 OR51F1 OSTM1 EID2B ZNF625 PSMB10 TLCD3A SLC9D1 PCDHGA11 SMIM24 CNOT4 INTS5 CFAP53 HACD1 STXBP6 RNF138 PDCL LRRIQ3 KCNQ1 RPL24 PLA2G10 CAMTA1 ESRRB CCT8 NGFR SPTLC1 RTCA ALDH1B1 PERM1 PLEKHH3 KLC4 PDGFRA GOLGA1 TRIM8 IFFO2 SLC71A1 IFI6 ADGRG3 COL6A5 TMEM207 NAP1L4 RAB40C POLI ECI1 FBXL19 RFX6 MYO7B KIAA1671 GRIN2B TNFRSF12A LCMT2 GPX7 GCNT3 EGFR EML6 CWF19L1 GLT8D1 ID2 MKNK2 NLRP4 TIPE3 EPB41L1 COX6B1 CA9 SELENOK C9 PCDHB7 RCOR1 RILPL1 STK4 MBOAT2 KCNK2 GPR179 RIPOR2 USP43 RNASEH1 MTRF1 MCEMP1 LDLRAP1 HAUS4 FAIM2 CALCR DDX24 BCR UROD DBF4 TRAPPC8 HOMEZ CXorf58 LLGL1 NEFL EPS8 PPP1CB RALA MRPS18C DGCR6L RPL23A RMP64 MANF OMP SLC4A1AP DHRS7 PIP5K1B ITPRIPL2 LRRC75B GKAP1 SIX1 COPS8 KCTD2 GTF2F2 TMEM120B XPO6 LIPT1 COL6A3 DTX3 HNRNPK TMEM168 LPAR5 CTDSP1 SLITRK6 MAN2A1 MKKS JADE3 HOXD13 SACK1H FAM168A HPDL CUZD1 PLTP KIT NENF HSF2BP EHBP1L1 NPDC1 PTBP3 PATL1 C6orf163 MPP1 HSPB7 EIF2S2 RAB11FIP4 DCLRE1B MYD88 BTBD8 IDH3G FAM13C RFLNB LRWD1 DAZ3 ATOH7 EBF2 GPR148 HDGF CDCA5 CDCA8 OTUD7A VGLL1 LRCH2 FGFRL1 PTPN20 FOXK1 DRAM1 DUSP7 CRPPA TMEM9B EID1 HGS HMG20B KCNJ16 POMT1 DPP6 IL11RA PHTF1 CD33 STOML2 PCDH17 EOLA1 ISOC1 CNTNAP3 KLHL20 LRRC26 NDUFS1 CYFIP2 RNF149 KIR2DS4 OR10K2 CRCP GPATCH1 MED16 EMC3 ADK GJB7 COL18A1 HAUS2 MRPL42 MEP1A F11 TRIM13 DENND4C CWF19L2 ICAM1 DNASE1L3 SP110 ITGA9 HNRNPH1 RYBP NHLRC3 FBH1 EFNA3 CD48 CHRNB1 FBXO48 SLC45A4 FBXL5 IFT70A MCAT GINS2 NUDT18 FAM20B SPAG5 NOTCH4 CRHBP DELE1 GBF1 LHPP GIMAP2 DALRD3 OCLN SMO GLTP GRHL3 GPX6 INTS4 SELENOT GLRA2 CSNK2A3 DNAJB2 MZF1 DENND1A LGR4 LVRN HCAR1 GNAZ GATAD1 FBXW4 FLT3LG PSMC2 CYRIB OR11A1 ARHGEF7 RPS4Y1 LAS1L CHDH MRPL57 MEIS3 THOP1 NAALAD2 TSC22D2 RAB9A UTP18 TASL DNER COL8A1 MFSD1 DENND1B XKR3 SNAI2 MAP2K3 HRAS KATNA1 SH3KBP1 CHPF IGF1R ANKRD40CL MYO5C MMP23B FCHSD2 GFOD2 NOP2 STXBP5 OLA1 MRTO4 FOXM1 PAOX SCAMP3 SPIDR DNAJC3 ZNF329 MRFAP1 PAK1 CHUK MIF4GD UBTD1 LONP1 E2F7 SPATA31A6 PSMD1 PRDM16 CD37 FSTL1 CDK20 PPP6C ZNF710 COQ9 PPT2 POPDC2 YIF1B RPL41 H1-8 SPANXC SNTB1 CERS4 TALDO1 LIPK TMEM125 LRRC4B KCNN3 MNAT1 FERMT1 RHCE COX16 FAM13B TAF15 FRG1 NXF2 NLRP8 LSP1 TRIM74 LETM1 BCKDHB ILF3 SGK3 OTUB1 TMEM51 MAPKBP1 HDDC2 FTO MYCBP LARP6 SSH3 ERGIC2 KRT36 NRAS BRWD1 CHD1 MRPL32 MRPL11 CITED4 OR1M1 RRM2B LPAR3 NDST4 RNASE10 CCT6B FAM107B EXO5 AGXT2 MAST2 FOXA2 HIF1AN HSF2 DNAAF3 PRND TAX1BP3 RNF44 MYBBP1A WWC2 DDX3X SUPV3L1 CDX2 PPP1R16A POSTN GRSF1 MAS1L PLIN5 H2AC11 SULT1A3 SLC29A2 TMEM255A PODNL1 HIP1 CRISP1 LPIN3 AS3MT LGALS7B GDI2 SEC63 PLEKHJ1 MYH7 CHKB DHFR PBX2 UBC HNF4A TRMT10C GATA5 TRPV5 PFAS FOXJ3 GABRB2 TSC1 NCOR2 ENTPD6 F2RL1 DDR2 LPAR1 ATRAID GEN1 FKBP8 SERP1 GPATCH3 MTNR1B IGFBP7 SLC22A15 NUB1 LCE2A MINK1 PUM3 NFIL3 GLCCI1 HSFY2 ZNF394 EIF3D FGF17 CEP135 MIX23 RTL9 ADA2 DUS2 THSD4 UBL4A MACROH2A1 CDO1 TM6SF1 AMER1 IFI27L1 FXYD4 LSM2 MAGIX IWS1 KCNC3 ZNRF1 TIMM10B PTPRJ CTXN1 ITGA1 TMEM200B ST3GAL2 LIMA1

Column: srep13413-s1.xls-Table_S2-Unnamed_8
Caption: Supplementary Tables S1-S5
Genes (809): NEDD4 CSTF1 TTC23L BPTF ECHDC1 CHM RGS6 CHRNA3 COX7A2 JPH4 CRTAC1 PCF11 ITPR1 SLC35A4 GNA15 MYO6 SLC35E1 EMG1 RCAN2 PFKP PORCN CCDC152 KCNQ4 RAB39B AQP9 IL15RA UROS LRRC8B CRIPT FBXW8 TMEM135 PABIR1 EXT2 SERPINA9 VEPH1 GARRE1 KLK15 PSPH EIPR1 SULF1 IL17D DNAJC16 EXD3 CLK2 H4C14 MAGEL2 NTN4 DUSP29 TRIM55 ZFTRAF1 MAOB DPCD GLI3 CLCN4 CD101 WASHC4 SYPL1 FCRLB OSBPL2 HLA-E MTF2 ALDH8A1 ITPR2 KLF8 IDO2 POLR3D HOXB5 PYCR1 NALCN GTF3C4 GSG1 LMF1 TBL1Y CBR3 BMP10 HDAC8 MCTS1 PRDM9 PCMTD1 PPP1R11 CLSTN3 FLOT2 SRSF1 MRPL23 PDE5A PRDX6 MAD2L1BP PGR OTOP2 CTNND1 NABP2 KDM2A SNAPC1 DCAF12L2 SMIM8 ZNF28 DSCAML1 NFATC4 EIF2B3 GSTM5 EAF2 NAP1L2 LLPH PCDHGA3 CT55 PRIM1 GKN2 SPAG1 DPM2 PPP1R3E MEIS2 ELOVL7 PNLIP PELO KCTD9 RNF121 ELN SNTA1 MICU3 MAN1B1 MOGAT2 YKT6 TBC1D10A RTP1 TIPRL RNF216 EFCAB14 GANC CPT2 HOMER1 ST3GAL4 NFIC KCNK17 SPCS1 FLI1 SENP3 PDLIM2 CCDC146 TNNI3K MED25 EMILIN1 TVP23A POGK RNF11 CYTH4 MDGA1 SART1 DUS4L TFE3 PPP2R3C PIM2 CRAT CCAR2 CCDC18 COPS9 KLHL12 TAF13 FKBP3 RBM14 GSTP1 PTPN21 RAG1 FRS3 STAU1 CD40 NAV3 RPF2 CDH16 TBCEL NKX3-2 BLTP1 HDAC11 TMSB10 PRMT3 RBM15B PRICKLE2 RAP1GAP2 CLEC7A NVL DYRK1A GABRA4 RDH12 YRDC NPL RAP2A OR4D9 MINDY2 PQBP1 EME1 KLHDC2 JARID2 VPS33A GMFB WDR59 CYP27B1 IRAK1BP1 IKZF2 MRC2 PSMC3 MUC20 POLN VPS29 CRISPLD1 HINT3 OR13A1 HPCAL1 PSMD2 RPN1 FGFBP1 SERPINF1 ZNF587 PTK2B KLHL14 RPS6KA3 PCDHB3 FANCE ENTPD1 LRSAM1 ROBO2 PSMD10 DYNC2H1 PAQR3 PCMT1 SLCO4A1 LSAMP ESRRG IRS1 TECPR1 PLEKHG1 GFM2 PLEKHA3 IFFO1 CIPC TRIL RCL1 GRXCR1 GNS PDPK1 EPHA4 FKRP DISC1 ZNF844 FOXP4 MPI FKBP9 MSMO1 GRPR NFKB1 PNLIPRP2 PSMD14 MYL3 GZMB TNFAIP8 CRTC2 CTSB PDE11A GRPEL2 GLB1L HEMK1 VASH2 PLAC1 FBXO7 PAQR4 RNF144B CREBZF FYB1 REXO2 CACNG6 SPCS2 PLA2G4A PI3 DNASE1L2 EPHB2 SLCO3A1 LETMD1 NHS GPR75 GEMIN8 ESYT3 RAP1A RREB1 MS4A6A CSK FAM161A GSTA3 PHF12 SCAMP4 NKAP LRRC57 UBXN8 DOCK11 TMEM164 PALM CYP2U1 KHDRBS3 SAXO6 MXD1 FGF13 QKI FAM163B CPSF6 KCNK18 NAA11 CACNB1 GNAS PEAR1 SLC18B1 IMPA2 KBTBD7 SPTBN4 HAPLN3 REEP3 IFITM1 CYP4F8 COLEC11 CCDC39 PPDPF NDUFS2 LILRA5 UAP1L1 RCE1 GCN1 ITGB3BP BICRAL LTBP3 EFHC1 TMED10 TPSB2 GPR37L1 ERICH3 OSTF1 STRBP FARSA ZDHHC12 FIGN CD300C HNRNPUL1 FOXO4 ATG13 BLM ZNF256 IQGAP3 HYCC2 MRPL1 SLC16A5 REC8 LIMS1 AFM TBL1X PPARGC1B SLC6A15 NMNAT3 NACAD SERPINB10 MRPL10 STAB1 MAGEB10 NBEAL1 SP140L NAP1L1 METTL2B MFF ITPK1 MTMR10 PROCR MSANTD1 PRAMEF1 KRTDAP MFRP MTDH MRM1 BHMT2 RBM44 IL18R1 TMEM171 KARS1 LCMT1 PCDHA5 LIPM H2AC4 BCLAF3 NEK3 DMRT2 DUSP12 FRMD8 ICAM4 NRARP NSDHL CAPN5 NUDT6 MRPS33 SMARCA5 WARS1 ENAM CYLC2 TMEM150B HSPBP1 KIR3DL2 CYP4B1 ZDHHC16 HOXD9 RPL7A RPF1 WDR37 ING4 KPNB1 LONRF3 CFH PEF1 TRIP12 NEIL2 PIGP DNAJC19 PCDHB8 RGL1 MRPL13 HCFC1 GSTM3 TLR3 KLHL18 ZNF490 VCAM1 TREM2 CD72 NRXN3 IL21R HOATZ PSMD12 TCF3 DOK3 UBE2V1 TIMM8A TMEM220 IRF2BP1 SLC4A11 EIF1B SRSF9 FAM47E KATNAL1 KIF22 DPM3 COLGALT1 GPX8 CSTB SLBP KCTD11 NTAN1 ZBTB10 HSD3B2 APBB1IP HERPUD2 HSD17B12 DCAF5 NME1-NME2 TSPAN4 INIP LRRN4CL PKD2L1 ENPP2 EFCAB7 CD70 CD4 OGN OTUD5 OR1N2 ZNF408 SORBS3 LINS1 SLC66A2 TNFRSF1A HOXC8 RAD9A CLPB LRIG3 EPHA5 DNASE1 ZNF350 FAM156A THAP7 NHERF1 GJA3 OR2T34 ETV4 NDUFB10 PRDM5 MT1E FBXO46 PTPRR RAB40B TAFA2 RTL6 LDLRAD2 LRRC1 SHFL MLYCD FCRL2 FRMD1 MED17 GLI4 ACKR5 RAX2 NXF1 XKR8 CFAP418 VASN IL18RAP LRRC14 CCSER1 ODAD3 GDF3 CWH43 STK32C GSDME KIN IRF2BP2 PPT1 MTMR1 DPY19L1 RAB17 PRDX1 KIF20B DESI1 PPCDC ZNF487 MYO9B LIN7A APOE MAGEH1 MRPS26 GNL3L SMG7 TOR1B ZNF429 ING3 BNIP3 LCE1C GPATCH2L PDGFRB MEOX1 HNRNPR BRINP3 DOCK3 RASSF7 FEV DCST1 BEX3 GNB3 SPTY2D1 MEN1 TMPPE GJB2 GPKOW MRPS9 LRP12 FBXL15 TOMM22 PPP2R2B BEX5 PRPF19 NFXL1 CSE1L MFGE8 GATC CDK1 CFAP221 MYPOP DCBLD1 FKBP7 LOC728743 PABPC4L KDELR1 SNX1 ISL1 TMEM214 MED30 ZDHHC20 C2CD5 SASH1 GOLGA4 STARD3NL MRPL36 PIGB MED27 LCN9 RCOR3 PAM ERBIN EXOC6B PDE4C LSG1 NXT1 OCEL1 SLC12A2 TNFSF8 CENPE NSMCE1 MIA2 FAM228A SH3BGRL2 NRN1 POP7 KDM3B PRLR EPS8L1 HDAC3 IMMP2L RAB6C GALNT15 PNMA1 NSMCE3 AHCY NMRAL1 ADIRF RNPS1 RINT1 KLLN HMOX2 TUBB6 EIF1AX SCAP ETNK2 TYRP1 RPL23 GON4L UPK3A MAOA SERPINI2 ITGA7 KRTAP3-3 FBXO5 RHOT1 HMGA1 PPM1A TAOK2 SNX10 MPND CD79B GHITM MAD2L1 KLHL27 TIMM17A ITM2A ZSWIM8 CTDSPL2 DDX6 PAFAH2 CHRM2 LIN7B RECQL4 EBF3 NFIX RNH1 OSTC COX7C MNX1 RPL27A FLT4 CXCR6 SHC4 GGPS1 SLC15A2 UBALD2 SLFN14 ADGRG6 CFB METRNL ZFP64 C22orf15 NEK8 GAREM1 FITM2 KRT3 EPRS1 LTA DONSON ADGRA3 SACM1L MCM7 DGAT2 MED12L TAPBP ADGRF4 GIMAP5 MPST CLCNKB GOLGA6L1 NAPG PWP2 FLNC MYO1E DIABLO GRIA2 PRICKLE1 TLCD1 NR2C2 TADA2B SPINK1 TOMM34 GPR173 PTX3 APOBEC2 PRAF2 NLRC3 NEIL1 RBM19 INTS2 CD8A NEXN OR2A7 LSM14B PIGF OPTN KBTBD11 HIF3A SAMD4A IFNA6 AXDND1 IL12RB2 MYORG CIAO1 SCN7A DUSP15 RWDD4 WIPF3 DCAF11 S100A10 DDO LHFPL7 RSPH14 EIF4A3 MS4A12 MRPS2 SNCG VANGL2 HSPA14 IGSF5 DUSP22 MRPL48 SMPD3 NDST1 MAPKAPK5 PSMB8 LYPD2 SERPINB12 HAUS6 LIPT2 STK17A MRPL54 GRAP ENDOG GTF2A1L FAM163A ZNF165 MAN1C1 LPAR2 ZNF20 OTX1 LANCL3 SERPINB11 SLC25A32 SIX4 FMO2 NME1 PLXDC2 TMEM100 TMLHE TEX15 CBX1 TMEM106C MYCT1 RRM1 SECTM1 EMC9 MOCS3 CCDC50 MYO18A CFDP1 STXBP2 HEMGN PARP2 TRAPPC9 MED15 GPR137 TMEM14B METRN PEX13 STK25 GOLT1B NAA15 GUCY1A1 LZTS2 STAP1 URM1 ITGA6 FAM167A COMMD7 NADSYN1 RAP1GAP NPTN LCE2C DNAL1 LRRC17 TRA2B ELMOD2 SACK1G SPHK2 NAT10 LPIN2 TXNRD1

Column: srep13413-s1.xls-Table_S2-Unnamed_9
Caption: Supplementary Tables S1-S5
Genes (745): MYL6B PCNA SLC22A4 SYNCRIP PRR16 PPP1R10 DPEP1 DIO2 MYO5A COX20 NDUFA11 TMEM126A EIF4E3 LAMB1 SZT2 BSX DISP3 KLRD1 PYCR2 IDI1 FAM184A RADIL MTA3 CDH17 SYCN PIGU RIMKLB RDH14 RAB42 RNASEK EVI2A OXGR1 DCAF4L2 RERGL NOTCH2 PCDHB5 DMAP1 PRRG2 GMEB2 ZNF320 CD7 UCKL1 LYPLAL1 MSH2 HPCAL4 SCMH1 SERTAD2 XAGE1B CTSW MANBAL PRDM2 CEP152 ARK2C MCCC1 UGT1A7 MIGA2 SLC9C2 P2RY1 MRPS15 DENND6A GLS CSF3R REP15 PICK1 NFASC PCDHGC3 NOC2L PSMD6 MEOX2 TSPAN1 MRPL43 GJA8 EXOSC4 ORAI3 SIPA1L3 KANK4 VWA2 SFT2D1 RPP38 NAA60 GLYATL2 DOP1A SOAT1 PCYOX1L KDM4D GIGYF2 ZNF326 CAPRIN1 DCDC1 FOCAD MRPL28 DLC1 NDUFS7 FHIT MYO1B KIDINS220 MOGAT3 RSL1D1 OBSL1 NME2 USP53 BHMT FZD1 NAF1 RIPK3 CNTN2 PITPNA RTEL1 IFNGR2 STX5 MCRS1 MTERF2 MITD1 TMEM127 FKTN MMP25 IGSF8 INCENP PI4KA POF1B ETAA1 MAP3K10 SPTBN1 CDC50A TASOR2 KCNMB3 KCNQ2 G3BP2 CCDC157 MGST1 GTF2H1 RELCH PLXNA2 ZYG11A PCSK7 SMARCB1 FAT2 SMIM11 NRDC RNF40 N4BP2L2 MRS2 CFAP126 RGL2 ART1 LYRM4 PSMB9 LEKR1 PDIA3 PKN3 TM9SF3 PLA2G4E KIF20A MYO1D KIAA1549 MAPK8 PRPSAP1 ZCCHC10 TIGD5 MYO15A PDCD11 SF3A2 RAMP1 HEATR5A NGRN DERA CLTC GIMAP4 PPP1R2B IER5L GJB3 INO80B DEPDC4 NANOS1 PINX1 IQCF2 SLC6A16 SMAD7 LCE2D MED14 P3H1 USP30 TBC1D15 NT5M CENPF KCNG1 POC1B FNTA STBD1 PRKG1 HOXB6 TECR NBN HSPB8 SLC11A2 SCRN1 PITPNM3 TPP1 UNC13B IFT140 MPHOSPH10 OMD NEU4 BPIFB4 HEATR6 SDS NLGN2 MAGED1 DTL ENPEP POGZ SPRR2A C2orf72 EXOSC2 MXRA7 PLA2G2F EXD2 KLHL23 CD99L2 FAM114A2 SLCO5A1 GRIP2 GP1BA PTTG1IP SERAC1 RNASEL ZCCHC14 NOVA1 NOTCH3 SEMA4A KRT76 DCD FBXL2 SLC25A24 MOSPD1 RUSC2 UBFD1 IRAK3 NDST2 ERCC6L PYGO1 HSPA9 FZR1 MPHOSPH8 GABPB2 TMCO1 NHLRC2 TRIB2 GZMM PTCD2 TMEM97 LMAN2 SF3B6 RPAP2 TUBB2A ENTREP2 TMPRSS4 MARK4 STX12 GPR87 IFT25 GRWD1 EIF4EBP3 RFC3 NPTX1 TBX4 TUBB1 MS4A1 GNB2 CIAO2B HSD17B3 ITFG1 MARK2 MOGS TRMT1 HDGFL2 FNBP1 GABBR1 PPP1R21 EGF NKIRAS1 SYT5 ECM2 MAP3K12 H2AC12 RBPMS GNAI2 HEATR4 PHKB SPINK2 S100P GAS7 MRPL40 NXT2 PLA2G15 NPM1 IL2RG NGEF VAMP5 NABP1 SLC26A3 COX8A IRF8 RALGPS1 TEKT5 RBM18 TAX1BP1 WDR54 POGLUT3 RICTOR EXOC3L2 RSPO4 MYLIP SEMA6A PLCD4 PGAP6 DMTF1 ZEB1 DECR2 SCYL2 NCAPD3 NDUFAF1 FBXL16 ZNF92 TAGLN2 SLC10A7 SLC12A6 IL18 DCAF13 EXOSC1 TMBIM4 SDHAF4 LRRN4 OCRL LCE2B NPFF FBLIM1 NHERF2 HEBP1 TP53I3 PIGY SLC8B1 MORC2 DNAJC8 MECOM TMEM184B PRR19 KIAA1328 GIPC3 PHB1 TSPYL6 PLXND1 LIN52 MRPL3 FCN2 SOCS4 LIPN SLAMF7 PLD6 MYMK ROGDI KRT15 PLPP6 SH3YL1 GPC6 LST1 MICAL2 MYOF GNA12 NDUFS5 STAT2 STX4 RAP1B GALK1 SPRYD3 GNG8 KIF1B SAP18 ZNF281 PSMC4 SETBP1 GTF2H3 CDH15 PSORS1C2 PLXNA3 PCIF1 CCDC91 THBS1 NXPE1 MTO1 CFHR3 ZNF213 DNAJC13 MECP2 EMP3 SIX5 SCAI PEX11B RNASEH2C KNTC1 PRRT4 IL18BP DEFB1 GXYLT1 HTR1B LDOC1 KDM5A DYNLL2 OSBPL8 TAFA4 DSG4 LSM12 NEURL1B MKRN1 MUC6 RCVRN MVB12A NCK1 EXTL2 GNA14 FBL YWHAQ QRFPR MGAT5B PMP22 DEFB110 GOLIM4 CCDC159 PLAC8 KPNA1 ASPDH TMEM201 PRKCB PRAMEF20 HCAR3 RRP12 SLC36A4 SERBP1 UBE2V2 SMC1B MFN1 SAFB EXOC4 GFER GPR61 LDB1 MATCAP2 HSPB2 SCPEP1 HEXD CIMIP2B MRPL39 LONRF2 RARB ERAP1 FAM24B SPRED1 CHRD PRXL2A ENDOU KCNE2 GSTT2 SLC7A4 H2AX PITX1 GNAI3 RPLP0 WIPF1 CD8B RABEP1 RCBTB2 TRIM51 PKD2 FAT1 MDC1 DNAJB14 ZBTB43 ZNF432 CDH4 KBTBD6 ZNF837 EPHX2 IRAG1 TMED2 KANK1 RBMS1 DRC2 NR1I2 TSEN54 MRPL22 GPNMB PEX11G TLX3 IFT38 DHX36 DNHD1 FOXJ2 DHRS4L2 IPMK DPYSL2 NUP210 ZBTB34 PASK SRP68 KANSL3 LRPPRC SYT16 DIS3L2 SETD1A DCTN4 GALNT11 FIGNL2 CDKN3 GNAQ HLA-DQA2 EEF1AKMT1 MATN3 TGS1 SIPA1L2 PI15 HOGA1 GUCD1 KCNS1 YWHAB SKI HPRT1 OR2M7 CYP2A6 LYPD6 SLC6A7 MYL12B SDF2L1 ZNF875 RTL3 RFC1 JTB MED10 ARHGEF25 NEDD8 HGSNAT ZDHHC23 HNRNPUL2 SPOP WDR41 EFCAB3 NLRP9 P2RY13 CBX2 PPOX G0S2 EFNB3 RIC3 INO80E OR6C6 NDFIP1 PACSIN3 ERGIC1 RAI2 SNAPIN UNG ARHGAP44 PRRG1 METTL5 FDXACB1 SLC25A43 MSX1 AHSG MAP1LC3B2 SPTLC2 ZNF263 TMSB4Y SQSTM1 ZNF214 MISO1 ELP4 NKX1-2 TBKBP1 NR1H2 WIPF2 CASP6 CAND2 DFFB TRO GGH ERLEC1 TNR PCDHB9 NUTF2 EOLA2 NRL SGO2 ART4 KNG1 TOGARAM1 KIAA1217 ROPN1B KANSL1 VSTM2A TMC7 DHX40 PATZ1 ORMDL2 CLDN10 MRPL19 POLR2A HSD11B1L ZNF613 OXSM PARD3B KLHL29 MATN2 GARNL3 ELL3 MYH10 TSHZ3 P2RY4 SH2D3A PTDSS2 NOSTRIN GRIK5 CCNT1 TMEM44 NACC1 KCNJ4 RFNG PADI1 GMPR RPL26 WFDC3 PLAC9 PUS7 LCE3A KAZALD1 ITPRIPL1 GAPT ISLR NCAPD2 MAP2K7 PSMD3 PTP4A2 HNRNPU GRIA4 LHX6 KCNJ14 FASLG SMTNL2 PKD1L1 IDH3B PRMT8 MEX3C MIER2 ESPL1 LGALS9B TNFSF12 ASGR1 FOXC1 POLR3C KDM7A NEUROD1 MBD3L2 GALNT7 SIRPA SHISA5 UBAC2 IL38 IRAK1 JDP2 CFAP95 RECQL5 VIM NEURL4 PRKACA PHC1 TPSD1 POLR3E PRR15 MOAP1 RAD1 DNAJC4 CORO6 POP5 MORF4L2 MAP1A ZNF157 PLEKHG4 PSMA2 IGHMBP2 HEMK2 SPNS2 UBE2H NFKBIB EDDM3A PCYOX1 KCNA2 SMIM3 MFSD6L SOX21 PHLDB2 RPL31 NUP88 MLLT1 TMEM134 CNN1 DENND3 KIF2A SLC26A6 RABEPK PLBD1 GOLGA6L6 S100A13 FAM131C DOCK2 CTSC PCDH9 MRPL37 TUBD1 MX1 RPA2 RDH8 PF4V1 SLC35B2 CCDC150 IQCF1 NTRK3 HPSE FAM216B CD300LF ZNF607 HERC2 KAT8 SEZ6L2 NNT KLHL28 FOXN1 NLK PDZD11 VAC14 SNX6 URB2 SNED1 PPP2R5A LRRC40 C5 TBCC PCDHGB6
